Paper: PMC4365333
Gene lists read by software from the paper's tables and supplementary files (Rummagene). Names were converted to human gene symbols, whatever the organism studied; row order is not kept.

Column: 565732.f1.pdf-0-Gene
Caption: Microarray analysis of genes differentially expressed in hAECs, hBMSCs and hAFMSCs before and after osteogenic induction revealed 65 genes involved in ossification
Genes (7): GAPDH, BMP2, SPP1, BMP4, BMP6, FOXC1, FOXO1

Column: SCI2015-565732.pdf-6-Unnamed_4
Genes (6): TLR6, HLA-G, TLR5, PDCD1LG2, CD274, HLA-E
